Paper: PMC9249741
Gene lists read by software from the paper's tables and supplementary files (Rummagene). Names were converted to human gene symbols, whatever the organism studied; row order is not kept.

Column: 41598_2022_Article_15146.nxml--Gene_name
Caption: liver tissues of both HME and LME groups in each phase (T1, T2, and T**3**)  Top 10 differentially expressed genes in HME vs LME in late fattening phasesSERPINI2MYO7BSLC7A5HMCN1KRTCAP3PRUNE2MAP1BSLIT3ATP6RRAD
Genes (10): MYO7B SLC7A5 HMCN1 SLIT3 PRUNE2 KRTCAP3 MT-ATP6 RRAD SERPINI2 MAP1B
